Paper: PMC7225299
Source: Rummagene, which extracts columns of genes from supplementary tables. Genes are given as human symbols even where the study used another organism, and not in the table's order.

Column: Table_3.DOCX-0-Gene
Caption: > 0.7 was set as the threshold for further ROC curve analysis of genes (**Supplementary Table 3**)  Click here for additional data file
Genes (19): ANXA1, BCAT1, CHI3L1, DDOST, H2BC12, HOXA4, HOXA5, IGF2BP3, IGFBP2, IQGAP1, LOXL1, PLAT, SERPINH1, STK40, TAGLN2, TMT1B, TNFRSF12A, TUBB6, VIM

Column: Table_2.DOCX-0-Id
Caption: performed to filter the genes with P < 0.001 in the univariate Cox analysis (**Supplementary Table 2**)  Click here for additional data file
Genes (19): ABITRAM, CNTRL, FAM133B, FANCC, GNAI3, GNG12, GPX7, H2BC12, H2BC21, IQGAP2, ISL2, NFE2L3, PBX3, PHACTR4, RNF122, SMC4, TNFRSF19, TUT4, WDR77

Column: Table_4.DOCX-0-ID
Caption: and clinical characteristics was analyzed, with P < 0.05 as the criterion for significance (**Supplementary Table 4**)  Click here for additional data file
Genes (20): ABCC3, ABRACL, AK2, ANXA1, AURKA, BCAT1, CCNB1, CD276, CD58, CDC20, CDC6, CDCA2, CDCA8, CDKN2C, CENPA, CENPN, CEP112, H2BC12, MCUB, MED8

Column: Table_1.DOCX-0-Gene
Caption: the K-M and univariate Cox methods, with a significance threshold of P < 0.001 (**Supplementary Table 1**)  Click here for additional data file
Genes (20): AURKA, CDCA8, COL4A1, COL4A2, COL5A2, EN1, GAS2L3, GJC1, H2BC12, HOXA5, IGF2BP3, IGFBP2, KIF2C, KIF4A, PLAT, RGS16, SERPINH1, SMC4, TAGLN2, TNFRSF12A
